Paper: PMC6510750 (part 2 of 3)
Gene lists read by software from the paper's tables and supplementary files (Rummagene). Names were converted to human gene symbols, whatever the organism studied; row order is not kept.

Column: 41598_2019_43699_MOESM3_ESM.xlsx-CD_UC_vs_PBC_PSC-SYMBOL
Caption: genes detected for comparisons of CD and UC with controls were similar (Supplementary Table **S2**)  Table S2
Genes (2158): AAGAB AAK1 AAMP AARS1 AARSD1 AASDHPPT AATF ABCA13 ABCA3 ABCB6 ABCB9 ABCG1 ABHD14A ABHD4 ABI3 ABITRAM ABLIM1 ACAA1 ACADM ACAP1 ACAT1 ACAT2 ACD ACOT13 ACOT4 ACOT7 ACP6 ACSL1 ACSL3 ACSL5 ACTG1 ACTL6A ACTR10 ACTR2 ADAM10 ADARB1 ADCY3 ADCY4 ADD3 ADGRE3 ADGRG3 ADGRG5 ADIPOR1 ADM ADNP2 ADRA2A ADRB2 ADRM1 ADTRP AEBP1 AEN AFF1 AGAP1 AGAP6 AGGF1 AGMAT AGPAT4 AGTPBP1 AHCY AIM2 AK5 AKAP7 AKIRIN2 AKR1C3 AKR1C4 AKT1 AKTIP ALDH3B1 ALDH4A1 ALDOA ALG10B ALG14 ALG3 ALKBH7 ALPK1 ALPL AMOT AMPD3 AMPH AMY1C ANGPT1 ANKRA2 ANKRD10 ANKRD27 ANKRD34B ANKRD36B ANKRD55 ANTXR2 ANXA1 ANXA3 AP5M1 APAF1 APBA3 APBB1IP APEX2 API5 APLP2 APMAP APOBEC3B APOBEC3C APOBEC3D APOBEC3H APOBR APOF APTX AQP12B AQP3 ARFGAP3 ARFGEF1 ARFGEF2 ARG1 ARHGAP11A ARHGAP24 ARHGAP9 ARHGDIB ARID4B ARK2C ARK2N ARL15 ARL4A ARL6IP6 ARMC5 ARMC7 ARMCX1 ARMCX2 ARPC1B ARPC4 ARRDC1 ARSA ASAP1 ASB16 ASCC1 ASCC2 ASNS ASPM ATAD2 ATF2 ATF6B ATF7IP2 ATG12 ATG16L1 ATG16L2 ATP11B ATP11C ATP1A3 ATP1B2 ATP1B3 ATP2A3 ATP5F1A ATP5IF1 ATP5PF ATP6V0D1 ATP6V1C1 ATP6V1F ATP6V1H ATP7B ATP8B4 ATP9A AUH AURKA AURKB AUTS2 AZIN1 AZU1 B3GNT2 B3GNT8 B4GALNT4 BABAM2 BACH1 BAG1 BAK1 BANP BATF3 BAZ1B BCAR3 BCCIP BCKDHB BCL2L1 BCL6 BCL9L BCLAF3 BEX3 BHLHE40 BICD2 BID BIK BIRC5 BLMH BMF BMX BNIP2 BRINP2 BRPF3 BTAF1 BTBD1 BTBD3 BTF3L4 BTG2 BTN3A2 BTN3A3 BUB1 BZW2 C11orf68 C1D C1GALT1C1 C1QBP C1orf174 C1orf216 C1orf35 C1orf52 C22orf39 C2CD2 C5orf15 C9orf72 CA5B CABIN1 CACNA1E CACNA1I CACNA2D2 CACNB3 CACNG6 CACYBP CALCOCO1 CALD1 CALM2 CALML4 CALN1 CALU CAMK1 CAMK2N1 CANX CAPN1 CAPNS1 CAPZB CARD16 CARD6 CARM1 CARMIL2 CASP2 CASP3 CASZ1 CAV1 CAV2 CAVIN3 CBFA2T2 CBFA2T3 CBX3 CBX6 CBX8 CCDC117 CCDC121 CCDC126 CCDC146 CCDC15 CCDC17 CCDC183 CCDC50 CCDC6 CCDC69 CCDC71 CCDC91 CCL28 CCL3 CCL3L1 CCL3L3 CCL4L1 CCL4L2 CCL5 CCN2 CCNA2 CCNB2 CCNC CCNE1 CCNF CCNG1 CCNI2 CCNL1 CCR3 CCR4 CCR7 CCR9 CCT2 CD160 CD163 CD177 CD1C CD2 CD226 CD244 CD248 CD274 CD300A CD300C CD300LB CD300LF CD34 CD38 CD3E CD3G CD4 CD55 CD59 CD63 CD69 CD84 CD8B CD99L2 CDC20 CDC42EP2 CDC42EP4 CDC45 CDC50A CDCA5 CDCA7 CDH2 CDK10 CDK11A CDK12 CDK13 CDK2AP2 CDK5RAP2 CDK6 CDKL1 CDKN1B CDKN1C CDKN3 CDR2 CDT1 CEACAM1 CEACAM6 CELA1 CELSR3 CENPA CENPL CENPM CENPN CENPQ CENPW CEP128 CEP19 CEP192 CEP41 CEP55 CEPT1 CERKL CERS2 CERS6 CERT1 CES2 CFAP20 CFH CHAF1A CHAF1B CHCHD6 CHD1 CHEK1 CHI3L2 CHKA CHLSN CHMP6 CHMP7 CHN1 CHPF CHRNB3 CHST7 CHSY1 CHUK CIB1 CIDEB CINP CITED4 CKB CLASRP CLC CLCF1 CLDN14 CLDN5 CLDND1 CLEC18C CLEC2D CLEC4D CLEC4F CLEC5A CLIC3 CLIC5 CLIP1 CLIP3 CLMB CLN8 CLPTM1 CLTB CMBL CMIP CMSS1 CMTM3 CNBP CNEP1R1 CNN3 CNNM3 CNOT6L CNOT8 CNPY2 CNPY4 CNTNAP2 COASY COBLL1 COCH COG6 COL17A1 COL7A1 COPS6 COQ5 COQ6 COX20 CPA3 CPNE3 CPPED1 CPSF3 CPSF6 CPT2 CR1 CR2 CRACR2B CRADD CRBN CREB5 CRIP2 CRLS1 CRYBA4 CSAD CSGALNACT1 CSRP1 CST7 CTBP2 CTNS CTPS1 CTSG CTSH CTSW CTSZ CUL9 CX3CR1 CXCL16 CXCL8 CXCR3 CXorf38 CYB561 CYB5R2 CYP2J2 CYP4F22 CYSLTR1 CYSTM1 DAB2 DACH1 DACT1 DAXX DCAF12 DCAF7 DCAF8 DCK DCLK1 DCN DCTN3 DCTN6 DCUN1D1 DDAH2 DDIAS DDX24 DDX3Y DDX47 DDX55 DDX60L DEFA1 DEFA1B DEFA3 DEFA4 DEFB130A DENND1C DENND4C DENND5B DENND6B DESI1 DFFB DGAT1 DGAT2 DGCR6 DGKD DHCR24 DHRS13 DHRS4 DHRS7B DHRSX DHX15 DHX16 DHX35 DHX8 DIABLO DIS3L2 DLD DLGAP4 DLGAP5 DMAC2L DNAJB11 DNAJB2 DNAJB9 DNAJC10 DNAJC25 DNAJC3 DNAJC4 DNAJC5 DNAJC8 DNASE2 DOK2 DOK4 DOLK DOLPP1 DONSON DPAGT1 DPF1 DPF2 DPM2 DPP8 DPP9 DPPA4 DPY19L3 DPYD DPYSL5 DRAM1 DRC2 DRG2 DSCC1 DSE DSP DTD1 DUSP15 DUSP16 DUSP22 DUSP5 DUSP6 DYM E2F3 E4F1 EAF2 EBPL ECE2 ECM1 ECT2 EDAR EDARADD EDEM2 EEF2 EFEMP2 EFHD1 EFNA1 EHD1 EI24 EIF1AY EIF2A EIF2AK3 EIF2B5 EIF3E EIF3F EIF3L EIF3M EIF4E3 EIF4EBP2 EIF4G3 EIF5A ELANE ELF1 ELF4 ELK1 ELL ELL2 EML4 EMP3 ENKUR ENO2 ENPP5 ENTPD4 ENTPD5 EOMES EPB41L3 EPDR1 EPHA4 EPHB1 EPHX2 EPM2AIP1 EPN2 ERAL1 ERBB2 ERGIC1 ERGIC3 ERI1 ERLEC1 ERLIN1 ERO1B ESPN ESS2 ETNK1 EVA1C EXOC6 EXOSC4 F2RL1 F5 F8A1 FAAP20 FABP5 FADS1 FAHD2B FAM107B FAM110A FAM117B FAM131A FAM156B FAM174B FAM217B FAM241B FAM53B FAM89B FANCI FASLG FASTKD5 FAXDC2 FBLN2 FBLN7 FBN2 FBP1 FBXL13 FBXL17 FBXL3 FBXL5 FBXL6 FBXO11 FBXO22 FBXO32 FBXO38 FBXO7 FBXW11 FBXW2 FCER2 FCGR1A FCGR2B FCGR2C FCHO1 FCHSD2 FCRL3 FCRL6 FCRLB FEM1B FEN1 FER1L5 FERRY3 FES FEZ1 FGD4 FGF13 FGF18 FGFBP2 FGFR1OP2 FGFRL1 FGL2 FH FHDC1 FHIP1B FHIP2A FHIT FICD FKBP2 FKBP5 FKBP8 FLAD1 FLT3 FMO4 FNDC3A FOSB FOXD2 FOXO3 FOXO4 FRMPD3 FRZB FUBP3 FUNDC1 FUT4 FUT7 FUT8 FXN FXYD5 FYCO1 FZD7 G6PC1 G6PC3 GADD45A GADD45B GAL3ST4 GALK1 GALK2 GALM GALNT11 GALNT14 GANAB GAPDH GAS6 GATA1 GATA2 GATA3 GATAD2B GBA1 GBA2 GBE1 GDF1 GDI1 GET4 GFOD1 GGA1 GGH GGPS1 GHDC GHRL GIGYF2 GINS2 GINS3 GK GK5 GLCCI1 GLDC GLE1 GLRX5 GLUD1 GMDS GMEB1 GMEB2 GMFB GMIP GMNN GMPPB GNA13 GNAI2 GNG8 GNGT2 GNL1 GNL2 GNL3 GNL3L GNLY GNPTG GOLGA8A GOLM1 GOLM2 GORASP1 GP5 GP6 GPAM GPATCH2L GPBAR1 GPC2 GPER1 GPR137B GPR141 GPR160 GPR162 GPR27 GPR3 GPR63 GPR68 GPR84 GPRC5D GPS2 GPX1 GPX3 GRAMD1A GRAMD2B GRB10 GRB14 GRK5 GRM2 GRSF1 GSPT1 GSS GTF2F2 GTF2H2 GTF3C6 GTPBP2 GUK1 GYG1 GYPC GZMA GZMB GZMH GZMK H2AJ H2BC12 H3-4 H3C7 HADHA HAGH HAPSTR1 HAUS4 HBD HBE1 HCN4 HDAC1 HDAC4 HDAC9 HDC HDGF HDHD2 HDHD5 HDIP1 HEG1 HELB HELZ HEMGN HEMK2 HENMT1 HERPUD2 HES4 HHEX HIBCH HIKESHI HINT3 HIPK3 HJURP HK2 HK3 HLA-A HLA-B HLA-DOB HLA-E HLA-G HMGCR HMGCS1 HMMR HNRNPA3 HNRNPM HNRNPUL1 HOMER2 HOPX HOXB6 HOXC4 HP HPGD HRH1 HSD17B12 HSD17B8 HSF5 HSH2D HSP90B1 HSPA1B HSPE1 HVCN1 HYOU1 ICAM4 ICMT IDE IDH1 IDH3B IDH3G IDI1 IDNK IDO1 IER2 IER3 IER5 IFFO2 IFNG IFNGR1 IFTAP IGF1R IGFBP3 IGFBP7 IGLL1 IK IKZF1 IKZF3 IL10RA IL12RB1 IL18BP IL18R1 IL18RAP IL1R1 IL1R2 IL22RA1 IL2RA IL2RB IL2RG IL32 IL4R IL7R ILKAP IMMP2L IMP3 IMPA1 IMPDH1 IMPDH2 INHBB INO80D INPP5B INSC INSL3 IPCEF1 IPO11 IPO13 IRF2BP1 IRF3 IRF4 IRF8 IRX1 ISOC2 ITFG1 ITGA5 ITGAL ITGAM ITGAX ITGB3 ITIH4 ITM2C ITPK1 ITPKB ITPRIPL2 IVD IVNS1ABP JAK2 JCHAIN JKAMP JSRP1 JUNB KBTBD11 KBTBD2 KBTBD7 KCMF1 KCNA3 KCNA6 KCND1 KCNE1 KCNJ10 KCNJ15 KCNK4 KCTD13 KDELR1 KDM3B KDM5D KDM7A KIAA0319 KIF11 KIF16B KIF1B KIF21A KIF3B KIF3C KIF5B KIFC1 KIR2DL1 KIR2DL3 KIR2DL4 KIR3DL1 KLF2 KLF4 KLF9 KLHL14 KLHL2 KLHL6 KLRD1 KLRF1 KLRG1 KMT2A KMT5A KNTC1 KPNA2 KPNA6 KRCC1 KRT86 KRTAP19-6 LACTB LACTB2 LAG3 LAIR2 LAMP5 LAMTOR1 LAPTM4B LARS1 LAT LDB2 LDHA LDLR LDLRAD2 LDOC1 LEF1 LEMD3 LEPROT LGALS8 LGMN LGTN LILRA5 LILRA6 LILRB5 LIMK2 LIMS2 LIN7B LINGO2 LMAN2 LMBR1 LMNA LMNB1 LMTK2 LONRF3 LPAR2 LPCAT4 LPGAT1 LPIN2 LPP LPXN LRFN3 LRPAP1 LRRC14 LRRC25 LRRCC1 LRRN1 LRRN3 LSM10 LSMEM1 LST1 LTB4R LTBP4 LTBR LTV1 LY6G5C LYAR LYL1 LYPD2 LYPLA1 LYRM4 LYSMD2 LZTFL1 MAD2L1 MADD MAF MAFB MAFG MAGED1 MAN1C1 MANEA MANF MAP1S MAP2K7 MAP3K20 MAP3K7CL MAP7 MAPK13 MAPK14 MAPK6 MAPKAP1 MAPRE1 MARCHF1 MARCHF7 MARCKSL1 MAST4 MATK MAVS MBNL3 MCAT MCEMP1 MCFD2 MCHR2 MCM10 MCM2 MCM4 MCM6 MCM7 MCOLN1 MCOLN2 MCRIP2 MCTP2 MDH1 MDM4 MED25 MED4 MEF2A MEIS1 MELK MEN1 MEPCE METTL1 METTL3 MFAP4 MFF MFGE8 MFHAS1 MGAM MGAT3 MGP MIB2 MICA MICU2 MID1IP1 MIDEAS MISP MKNK1 MLF2 MLH3 MLLT10 MLLT3 MMADHC MMP23B MMP25 MMP28 MMP9 MMUT MON2 MORN3 MPIG6B MPLKIP MPO MPST MPZL1 MRPL40 MRPS10 MRPS25 MRPS27 MRPS5 MS4A2 MS4A6A MS4A7 MSL3 MSMO1 MSN MSRA MSRB2 MSRB3 MST1 MT1A MT2A MTA3 MTG1 MTHFD1L MTMR10 MTMR14 MTPN MTREX MTRF1 MTRR MTSS1 MTX1 MTX3 MUC6 MXD3 MXRA7 MYB MYBL1 MYBPC3 MYC MYDGF MYH10 MYL5 MYL6B NAA10 NAA16 NAA25 NAAA NABP1 NAIP NANS NAPG NARF NAT1 NAV1 NBEA NBEAL2 NBN NBPF10 NBPF14 NBPF20 NCALD NCAM1 NCAPG NCAPG2 NCDN NCF4 NCOA1 NCOA2 NCOA6 NCR3 NCR3LG1 NDFIP1 NDUFA1 NDUFA10 NDUFAF1 NDUFAF7 NECTIN3 NEO1 NETO2 NFE2L1 NFIC NFKB1 NFKBIB NFKBID NFKBIE NFYA NGRN NHERF1 NIFK NINJ1 NINJ2 NIP7 NIPA2 NKG7 NKX3-1 NLRC3 NLRP7 NME1 NME1-NME2 NME8 NMRK1 NMUR1 NOAZFP NOL10 NOMO3 NOP2 NOSIP NPC1 NPEPL1 NPHP4 NPM3 NPTN NQO2 NR1D1 NR1H3 NR4A2 NRCAM NREP NRM NSF NSMCE2 NSUN7 NT5C3A NT5DC1 NT5DC2 NT5E NTN3 NTNG2 NTSR1 NUAK2 NUBP2 NUCB2 NUDT3 NUDT6 NUP42 NUSAP1 OAT OBSCN ODAD4 ODC1 OGDH OGFR OGFRL1 OGT OIP5 OLAH OLFM4 OPLAH OPTN OR11A1 OR9A4 ORAI1 ORMDL1 OSBPL5 OSBPL9 OSGIN1 OSM OSTF1 OTUB1 OXA1L OXCT1 P2RX5 P2RY10 P2RY11 P2RY2 P4HTM PACS1 PAF1 PAFAH2 PAGR1 PAICS PAK1IP1 PAK2 PAN3 PANK2 PARK7 PARM1 PARP3 PARP6 PARP8 PARPBP PARVB PARVG PBX1 PBX4 PBXIP1 PCDHGB6 PCGF1 PCIF1 PCNA PCOLCE2 PCSK6 PCTP PDE4B PDE7B PDE9A PDGFC PDGFD PDHA1 PDHX PDIA4 PDIA5 PDK4 PDLIM5 PDSS1 PDXDC1 PDZD4 PDZK1IP1 PEA15 PECAM1 PECR PELI1 PELO PEX11B PFAS PFDN5 PFKFB2 PFKFB3 PFN1 PGF PGGHG PGK1 PGM1 PGM2 PGRMC1 PGS1 PHF1 PHF19 PHF2 PHF20L1 PHF5A PHGDH PHLDB3 PHTF1 PHYKPL PI16 PI4KB PIDD1 PIGK PIM1 PIM3 PIP4P1 PIP5K1B PIP5K1C PITPNC1 PKNOX1 PKP4 PLAA PLAAT2 PLAAT4 PLAG1 PLAGL2 PLAU PLB1 PLCD1 PLCL1 PLCXD1 PLD2 PLEKHB2 PLEKHF1 PLEKHG4 PLGLB2 PLGRKT PLIN3 PLK4 PLPP1 PLPP2 PLPP3 PLVAP PLXNA3 PMAIP1 PMM1 PMM2 PMS2 PNKP PNPLA1 PNPO PNRC2 POLB POLDIP2 POLM POLR2E POLR3E POU2AF1 PPAT PPM1M PPP1R12C PPP1R14B PPP1R15B PPP1R16B PPP1R2 PPP1R21 PPP1R3B PPP1R3D PPP1R8 PPP2R2B PPP2R3B PPP3CA PPP4R3B PPP6R1 PPTC7 PRAG1 PRC1 PRCP PRDM1 PRDM10 PRDM8 PRDX3 PREB PRF1 PRKAA1 PRKAG2 PRKAR1B PRKAR2A PRKCSH PRKX PRMT2IP PRMT3 PRMT5 PRMT6 PRMT7 PROK1 PROK2 PRPF3 PRPF38B PRPS2 PRPSAP2 PRR5 PRSS23 PRTN3 PRUNE1 PRUNE2 PSAT1 PSIP1 PSMA1 PSMB5 PSMB7 PSMB8 PSMC3IP PSMC6 PSMD13 PSMD2 PSMD6 PSMD8 PSMF1 PSORS1C1 PSTPIP2 PTAR1 PTBP2 PTCD2 PTCHD4 PTGDR PTGDR2 PTGER2 PTGER4 PTGES2 PTGS2 PTK6 PTMS PTP4A2 PTPA PTPN4 PTPN6 PTPN7 PTPRC PTPRF PURG PUSL1 PWP2 PXMP2 PXYLP1 PYCR2 PYGL QPCT QSOX1 R3HDM4 RAB11A RAB11FIP1 RAB11FIP2 RAB13 RAB1B RAB20 RAB24 RAB29 RAB30 RAB31 RAB37 RAB3GAP2 RAB5C RAB8A RACGAP1 RAD23B RAD51AP1 RADX RAE1 RALBP1 RALGDS RALY RANBP9 RAPGEFL1 RASA3 RBM15B RBM3 RBM34 RBM38 RBM41 RBM42 RBM47 RBM4B RBMS1 RBP7 RC3H2 RCC2 RCL1 RCN2 RCSD1 REC8 REEP4 REEP5 REG4 RELL1 RETREG1 REXO4 RFC3 RFTN1 RGL4 RGS1 RGS14 RGS19 RHBDD2 RHBDD3 RHEB RHOB RHOBTB3 RHOC RHOF RHOH RHOT1 RING1 RIOK3 RIPK2 RIPOR1 RIPOR3 RMI2 RNASEK RNF115 RNF126 RNF144A RNF145 RNF167 RNF19A RNF19B RNF20 RNF213 RNF214 RNF220 RNF38 RNPEPL1 ROBO3 ROM1 ROPN1B ROPN1L RPL21 RPL22 RPL26 RPL30 RPL37 RPL39 RPL3L RPL4 RPL7 RPLP0 RPN1 RPN2 RPRD1A RPS4Y1 RPS4Y2 RPS6KB1 RPSA RPUSD1 RPUSD3 RRAS RRBP1 RRM2 RRS1 RSBN1 RSPH3 RSRC2 RTCA RTCB RTF1 RTL6 RTN2 RUMY4 RUNX3 RUSC1 S100A12 S100A4 S100A6 S1PR4 S1PR5 SACK1F SAMD3 SAMSN1 SAP30L SAPCD2 SAR1A SASH3 SASS6 SBF2 SBNO1 SCARB1 SCCPDH SCD SCFD1 SCLT1 SCML1 SCNM1 SCRIB SCYL2 SDC1 SDF2L1 SDHAF3 SEC11A SEC11C SEC23A SEC24A SEC61A2 SECISBP2L SELENOM SELENON SELENOT SELENOW SELPLG SEMA4B SEMA4C SEMA6B SEPHS1 SEPHS2 SERBP1 SERF1B SERINC2 SERPINA1 SERPINB1 SERPINB10 SERPINB6 SERPINE2 SERPINF1 SETD2 SETDB1 SETX SF3B1 SF3B4 SFMBT1 SFTPD SFXN4 SFXN5 SGCE SGK1 SGK3 SGPL1 SGSH SH2D1B SH2D2A SH2D3C SH3BGRL3 SH3BP1 SH3BP4 SH3GLB1 SH3PXD2A SH3RF3 SHFL SHLD1 SHROOM4 SIGLEC10 SIGLEC5 SIGLEC9 SIM2 SIPA1L2 SIRT4 SIRT5 SKAP1 SKI SLAMF6 SLC12A9 SLC16A10 SLC1A4 SLC1A7 SLC23A2 SLC25A20 SLC25A23 SLC25A37 SLC25A39 SLC25A4 SLC25A40 SLC25A45 SLC25A46 SLC25A5 SLC26A6 SLC26A8 SLC29A1 SLC29A2 SLC2A1 SLC2A11 SLC2A3 SLC2A5 SLC2A6 SLC2A9 SLC30A1 SLC30A4 SLC30A5 SLC30A9 SLC35A1 SLC35A2 SLC35A5 SLC35B1 SLC37A3 SLC38A2 SLC39A14 SLC3A2 SLC44A1 SLC45A3 SLC4A1AP SLC51A SLC71A2 SLC75A1 SLC9A4 SLC9A8 SLC9D1 SLFN13 SLITRK1 SLMAP SLPI SLX4IP SMAD3 SMAD5 SMAD7 SMARCD3 SMC1A SMC4 SMG1 SNAPC2 SNAPC5 SNCA SNF8 SNRPB SNRPD3 SNRPE SNX4 SOCS2 SOCS3 SOS1 SOX12 SOX13 SP100 SP2 SPAG7 SPATA13 SPATA2L SPC24 SPCS3 SPDL1 SPECC1 SPI1 SPICE1 SPINK8 SPINT2 SPN SPOCD1 SPOP SPOUT1 SPRYD3 SPTAN1 SPTSSA SQLE SQOR SRP72 SRPK1 SSBP3 SSPN ST3GAL1 ST3GAL4 ST8SIA1 STARD8 STEAP4 STIL STIM1 STK3 STMN1 STOML2 STPG3 STRIP1 STRN4 STT3A STX16 STX3 STX4 STX5 STX8 SUGP1 SULT1B1 SUMO3 SUN1 SUPT4H1 SUPT5H SUSD1 SUSD2 SUZ12 SVBP SYN2 SYNCRIP SYNE2 SYT11 SYTL2 TACSTD2 TADA3 TAF4B TAGLN TANC2 TAOK1 TAOK3 TAPBP TARBP1 TATDN1 TATDN3 TBC1D10B TBC1D25 TBC1D3B TBC1D3C TBCB TBL1XR1 TBL2 TCEA2 TCEA3 TCEAL2 TCTA TCTN1 TDG TDRD9 TECPR2 TEDC1 TENT2 TERF1 TERF2 TESC TEX10 TEX101 TFB2M TFG TFPT TGDS TGFA TGFBR3 TGIF1 TGOLN2 THBS3 THOC2 THUMPD3 TIAM1 TICAM1 TIFA TIGD7 TIGIT TIMCC TIMM8A TIMP2 TIPE1 TJP3 TK1 TKT TLR10 TLR5 TLR8 TM7SF2 TM7SF3 TM9SF1 TMCC1 TMED2 TMEM101 TMEM106B TMEM106C TMEM116 TMEM119 TMEM120A TMEM134 TMEM138 TMEM140 TMEM154 TMEM165 TMEM167B TMEM177 TMEM214 TMEM230 TMEM237 TMEM260 TMEM263 TMEM41B TMEM59L TMEM62 TMEM80 TMEM8B TMEM94 TMEM97 TMSB4Y TMX1 TNF TNFAIP3 TNFRSF13B TNFRSF17 TNFRSF21 TNFRSF4 TNFRSF8 TNFRSF9 TNPO1 TNRC6A TOGARAM2 TOP1MT TOP2A TOR1AIP2 TOR3A TOX2 TP53BP2 TP53I3 TP53INP2 TP63 TPCN1 TPD52L2 TPGS1 TPI1 TPPP3 TPRA1 TPT1 TPX2 TRABD2A TRADD TRAF1 TRAM2 TRANK1 TRAP1 TRAPPC1 TRAPPC13 TRAPPC8 TRERF1 TRIM25 TRIM26 TRIM38 TRIM39 TRIM51 TRIM52 TRIM58 TRIM65 TRIOBP TRIP13 TRIP6 TRMT2B TRMT6 TRPM2 TRPS1 TSC22D1 TSC22D4 TSEN54 TSHZ3 TSPAN18 TSPAN3 TSPAN31 TSPAN5 TSPO TSPYL5 TSR2 TTC33 TTC38 TTF2 TTLL4 TTYH1 TUBA1B TUBB6 TXN TXNDC11 TXNDC5 TXNIP TYMS TYW1 U2AF2 UAP1 UBA1 UBA5 UBA6 UBB UBE2C UBE2D4 UBE2E2 UBE2G1 UBE2H UBE2J1 UBE2T UBL7 UBN2 UBQLN2 UBXN6 UBXN8 UCK2 UFSP2 UGCG UHRF1 UIMC1 UNC13D UNKL UPB1 UPP1 UQCC2 UQCRFS1 URM1 USB1 USF1 USH1G USO1 USP1 USP11 USP21 USP4 USP9Y UTP23 UTY VAMP2 VAV1 VCPKMT VIPR1 VKORC1 VMO1 VN1R2 VNN1 VPS13B VPS18 VPS35 VPS37C VPS54 VPS72 VPS9D1 VRK3 VSIG4 VWA1 WAS WBP4 WDR12 WDR45B WDR54 WDR82 WDR89 WFS1 WNT10A WRAP53 XBP1 XKR8 XPA XPNPEP2 XRCC5 YBEY YBX3 YEATS4 YIF1B YIPF1 YIPF3 YIPF6 YPEL1 YPEL5 YWHAB YWHAG YWHAZ ZAP70 ZBED5 ZBTB4 ZBTB7A ZC2HC1A ZC3H15 ZC3H18 ZC3H8 ZCCHC24 ZDHHC1 ZDHHC13 ZDHHC17 ZDHHC19 ZFPM1 ZFY ZKSCAN7 ZMAT5 ZMIZ2 ZMPSTE24 ZMYM2 ZMYND19 ZNF135 ZNF140 ZNF154 ZNF18 ZNF2 ZNF213 ZNF22 ZNF236 ZNF248 ZNF250 ZNF254 ZNF26 ZNF263 ZNF264 ZNF275 ZNF277 ZNF296 ZNF318 ZNF32 ZNF324 ZNF331 ZNF33A ZNF33B ZNF362 ZNF365 ZNF383 ZNF385A ZNF394 ZNF429 ZNF438 ZNF512 ZNF518A ZNF518B ZNF532 ZNF559 ZNF585A ZNF598 ZNF649 ZNF653 ZNF676 ZNF683 ZNF721 ZNF75D ZNF770 ZNF791 ZNF792 ZNF821 ZNF831 ZNF839 ZNFX1 ZNHIT2 ZRANB2 ZRSR2 ZSCAN16 ZSCAN32 ZWINT ZZZ3
